Paper: PMC12000156
Gene lists read by software from the paper's tables and supplementary files (Rummagene). Names were converted to human gene symbols, whatever the organism studied; row order is not kept.

Column: 248_2025_2528_MOESM1_ESM.docx-0-
Genes (5): AMD1, ARSD, ASS1, JAG1, TWIST2
